Paper: PMC8093397
Gene lists read by software from the paper's tables and supplementary files (Rummagene). Names were converted to human gene symbols, whatever the organism studied; row order is not kept.

Column: Data_Sheet_2.xlsx-Supplementary_Table_1-Unnamed_1
Caption: non-atherosclerotic reference arteries (n = 10) and atherosclerotic lesions (n = 127) (Figure 1B, **Supplementary Table 1**)  Click here for additional data file
Genes (216): FZD2 SLC32A1 GLUL SLC6A4 DRD4 GRM4 GABRA3 HTR1E SLC17A8 GAD2 DRD2 GALR3 ADRB3 HTR3A CNR1 NGFR CHRNG SYT13 GLRA2 GRID1 HTR6 MOG OLIG3 GABRB2 GRIA3 HTR3B CHRM3 CHRM1 ADRA1A GABRR1 GPR55 HTR1D NEUROD1 GABRD CHRNA1 GRM2 SLC1A2 GRID2 SLC18A3 CHRNA4 GRM7 CHRM4 MAP2 GPR88 GABRA6 GRM1 NRGN GRIK5 CHRM2 SYN3 ATP1A2 SLC5A7 SATB2 HTR5A ACHE CHRNA6 GABRG3 NPAS4 DRD3 SLC6A3 LMX1B MYT1L MBP NTRK2 GABRG2 GLRB GABRA4 GRIA1 GRM8 NEFM GRM3 NPY1R MLC1 GABRG1 EOMES ADRA2C TOR1A NEUROD2 CHRNA3 SNAP25 GABRA1 FEV TLR3 ADRA2B ACOT11 GABRR2 HS3ST2 DCX SLC1A3 NPY2R GRIN2C DDC RFX4 GRIN2B PRSS35 GAD1 GRIK2 SOX10 CHRNB1 GRIA2 CADM2 GABRP VSTM2A TRPV1 BMPR1B OCLN NPY5R ADRA1D PAX6 HTR2B HTR1F SLC12A5 GRIK1 GABRA5 ALDOC FOXA1 GALR1 GALNTL6 CHRNB2 GRIN2D SYP SLC15A2 SLC25A18 GRIN2A CHRNA2 TBR1 STMN1 GLS PNMT SLC14A1 GAP43 AQP4 GLRA3 SLC6A11 CHRNA9 CHRND GABRA2 BSN GRM5 KISS1R SLC39A12 CHRNE ADRB2 GRIK3 ASCL1 NCAM1 CHRNB4 CNR2 ADRA1B SLC4A4 TTPA SLC6A2 HTR4 NEFH OLIG1 SYN1 CLDN10 ZMAT4 HTR3C DBH NR4A2 GALR2 ABTB3 GRM6 SYT1 HES1 PPP1R3C GRIN3A DHH OLIG2 HES5 CHAT CDH1 GLRA1 SLC6A1 GABRR3 GJB6 DISP2 SLC17A7 GPR18 SOX21 MERTK ACSBG1 CHRNB3 NTRK3 GRIA4 SYN2 CHRM5 DRD5 EGR2 NTRK1 CDH2 SLC17A6 SOX2 ADRB1 CHRNA5 HTR7 HTR2A GABRQ DLG4 GFAP CLDN11 PAPSS2 GABRB1 GRIK4 CHRNA10 DRD1 GABRB3 GRIN1 KCNJ6 ALDH1L1 HTR2C ADRA2A GABRE HTR1A SCG2

Column: Data_Sheet_2.xlsx-Supplementary_Table_3-Unnamed_1
Caption: non-atherosclerotic reference arteries (n = 10) and atherosclerotic lesions (n = 127) (Figure 1B, **Supplementary Table 1**)  Click here for additional data file
Genes (452): INMT VCAN PLAAT4 BNC2 CCNH TRIB3 CDH11 GARRE1 S1PR3 MYOCD FBN1 DOK5 ADGRG6 SCUBE3 FILIP1 DHRS9 CEBPD NEGR1 TNS3 SLC16A2 GCNT4 CX3CL1 PLPPR4 CYP1B1 RAB8B EPHA4 MEOX2 SLC16A7 ANKRD33B PCDH7 PDIA5 ANXA3 ELN DAAM1 P4HA2 ITGA7 HHEX PTCH2 ABITRAM NGF THBD SESN3 SHC3 KIF18A SLC1A1 TRPC4 APBB2 KCTD20 FUT8 COL21A1 GDF15 ESM1 SLC14A1 LOX LMNA ST3GAL1 SLC30A3 SYNJ2 BDNF HAPLN1 VCL DNMBP PDZRN3 MAPRE2 SULF2 LRRC32 BTBD3 C2CD2 TNFRSF11B GREM2 LASP1 STEAP1 FZD6 NT5DC1 CASP10 CD200 PLA2G4A LYPD1 FAM3C IDH1 NID2 RGS4 PLCL1 SFRP4 MT2A TRAM2 EPAS1 WARS1 LGR5 ATXN10 MYC FST MYO1B WNT2B NMT2 IRAG1 ITGAV NEDD4L GRK5 ATP1B1 SLC16A4 LOXL1 ALDH1A3 ITGA2 PCDH18 SP100 SH3BP4 AHR EGFLAM ADAMTS3 CHRM2 PTPRJ PTPRQ PPL JAG1 TMC3 HEG1 LBH MEIS2 ADRA2A CAP2 B4GALT5 PTPRB FGFRL1 PCDH9 S100A10 CRYAB PRR15 APOL6 F2R CCDC3 BTG2 ANO6 MYBL1 SUCNR1 SLC8A1 ARHGDIB SH3BP5 ABCA6 GMNC HAS3 STARD5 FMN1 PDE10A IGSF10 TNFAIP6 DUSP14 SORBS2 ADM IRAK3 COL1A2 CCL2 GPRC5A UGCG ANKRD37 PTGR1 BCL3 TIPARP DCN ZFP36L1 DCLK1 DHX32 PDLIM3 MAP2 SEMA6D STRADB TES MAPK10 PLSCR1 IL6 CERT1 GABRE MTUS1 PDE3A ADGRB3 CTHRC1 NCOA7 C3 PPP1R12B EMP2 CREB3L1 BMP2K ARHGAP29 RGS7BP MYOC GCNT1 CYP26B1 ERP27 HSDL2 MSN ST3GAL5 PRSS23 USP53 ENPP2 IGFBP5 PHEX SLC4A4 MET LARP6 GNA14 FHL1 RBPMS ARHGEF3 OMD DPP4 CDR2 EFHD1 KLF4 BPGM MYOZ2 TLR3 IGF1R SLC16A9 PTGS2 CYB5A FGF18 DOCK10 DEPP1 RASL11A HMCN1 UBP1 NBEA MAP1B TIMP3 TRAF1 ZNRF1 GALNT10 RARRES1 TM4SF20 ALCAM ADH1B MERTK GATA6 SIX4 PROX1 COL5A1 RESF1 IGFBP6 LRRTM2 TFPI CKB LIMS2 ARRDC3 RASL11B RUNX1 TPM1 FBLN1 MPDZ MFSD1 DAB2 ANTXR2 ACTA2 RPS6KA3 TENT5C PALLD NRP2 TGFBR2 VSIR PLXDC1 ZXDB OGN ADGRG1 GAP43 RAPH1 PLAAT3 APCDD1L ARL4A EPG5 SLC1A4 SPSB1 SEMA3C P2RY6 MED13 TMT1A SEPTIN11 FAT1 PPP1R3B SLC6A4 ADAMTS12 RAD18 SLC18B1 PAPSS2 FIG4 TUBA4A ARID5B RGMB AKAP12 TENT5A NTM DIO2 B4GALT4 FAM107B TSC22D3 DRAM1 FNIP2 INPP5A CACNA2D1 C12orf75 HIC1 COBLL1 FAM167A PRUNE2 CKS2 STAC MBP BZW1 PDLIM1 DOCK11 DHRS3 CLDN11 LXN RNF207 TNC ADAMTS5 CCNYL1 POSTN ADAMTSL1 ANKH PTGIS IL33 OPTN CCL20 SIX1 GLIPR2 SLC9A7 CEP70 ITGA11 LIFR NIBAN1 NTRK3 SEMA3F MLLT3 NIPAL1 SPARC CD14 CD248 ANO3 WDR19 ATP13A3 MGP MFAP5 PI16 KRT18 PDE1C SYNE2 ADAMTS1 TINAGL1 NOB1 TMCO6 DKK1 UBASH3B PARD6B INHBA MMP19 NPPB SOAT1 AADACL4 NAA16 PIM1 SMG6 FRS2 NFYB NFKBIZ SYNE1 GNAI2 CSE1L COLGALT2 SDC3 IFIT3 FAM171A1 APBB3 CDC42EP4 OSR2 FIBIN STC1 ARHGAP18 CCDC190 ICAM1 EPHA5 PLXNA2 CNN1 SPON1 GPRC5B SLC29A1 CCN3 ARHGAP6 AMIGO2 EGFR TMEM131L SLC6A6 MAOA LAMP5 KCNJ2 RGS2 CSF1 RAB23 LCTL MGAT4C RBM24 DSEL TRAK2 CDC42EP3 CDC50B APLP1 TKT PLCXD3 ACKR4 THBS1 SHOC1 EHD2 ART4 ANKRD1 SULF1 TGM2 WEE1 CTNNAL1 RTKN2 COPZ2 COL8A1 ARHGAP10 ERCC6 FKBP4 DCLK2 CALR COLEC12 ANOS1 PKDCC AHNAK2 HAS2 RPP38 ASPM AMPD3 MGARP AK3 MEGF9 TXNRD1 KCND3 NTN4 IL1R1 THSD4 BLMH ANLN ZNF385D KLF6 NFE2L1 STON1 CFH FGL2 RARB GPC6 PLAT PLK2

Column: Data_Sheet_2.xlsx-Supplementary_Table_3-Unnamed_2
Caption: non-atherosclerotic reference arteries (n = 10) and atherosclerotic lesions (n = 127) (Figure 1B, **Supplementary Table 1**)  Click here for additional data file
Genes (453): STON1 ADM ARHGEF3 BZW1 TKT SP100 APOL6 EPG5 NFKBIZ VCAN NTN4 CCDC190 MAOA ATXN10 MYOZ2 DAB2 FIBIN UGCG MTUS1 FKBP4 CCNH TGM2 ANLN NBEA IGF1R EFHD1 UBASH3B PCDH7 GNA14 FAM3C CEBPD THSD4 VSIR NCOA7 DKK1 HAS3 COL5A1 MYO1B NID2 LIFR DSEL KCNJ2 RPS6KA3 SLC16A4 APLP1 DCN PCDH18 S1PR3 PTGR1 WDR19 EPHA5 NIPAL1 APBB2 NT5DC1 ADGRG6 NPPB LAMP5 GRK5 CLDN11 LCTL GAP43 FST ANO3 GDF15 TRPC4 CTHRC1 PTGS2 TES SIX4 PLCL1 GPRC5B PDLIM3 TRAF1 SLC1A4 SOAT1 CYB5A ST3GAL5 RAB23 OPTN SYNE1 MPDZ ZNF385D CDC42EP3 ANXA3 RUNX1 SLC9A7 ANOS1 ANKH GREM2 RAD18 RBPMS ENPP2 STRADB AKAP12 SIX1 PDZRN3 MLLT3 EPHA4 DCLK1 WARS1 DAAM1 TSC22D3 JAG1 HAPLN1 CSE1L FAM167A SYNE2 NRP2 CHRM2 SH3BP4 ELN SEPTIN11 SH3BP5 AHR IL33 PI16 STAC PRUNE2 CDC42EP4 GMNC POSTN PIM1 HAS2 FMN1 TMCO6 FAM107B PLCXD3 DCLK2 ADAMTS5 NTM C2CD2 AHNAK2 SLC16A7 S100A10 CYP1B1 LBH MBP ANKRD37 TUBA4A TNFRSF11B PTPRB B4GALT5 ITGA7 LOX ANKRD1 TMEM131L MYOCD IRAG1 EMP2 C12orf75 RGS7BP MAP2 KLF4 ANTXR2 CDC50B SPSB1 KIF18A PTGIS GALNT10 PCDH9 TINAGL1 IL6 FBN1 PARD6B NEDD4L CERT1 EGFLAM ATP1B1 LGR5 MERTK NFYB TIPARP CCNYL1 FHL1 BNC2 VCL F2R PPP1R3B OSR2 RBM24 CDH11 LARP6 ZFP36L1 TIMP3 ADAMTSL1 CDR2 BMP2K LXN MEIS2 PKDCC SPARC MGP SLC16A9 ALCAM NTRK3 SDC3 BTG2 PRR15 CNN1 LMNA TMC3 USP53 ITGA2 ACTA2 UBP1 RGS2 ARL4A SFRP4 CTNNAL1 MET FGF18 PTCH2 SHC3 CCDC3 PLPPR4 TRAM2 ARRDC3 RNF207 ITGA11 ADAMTS12 PLXNA2 SPON1 SLC1A1 ADRA2A SLC6A6 PLAAT4 PDLIM1 C3 SOD2 SESN3 PROX1 ASPM SUCNR1 PPP1R12B PDIA5 DRAM1 NEGR1 SULF2 GABRE CASP10 SEMA3C B4GALT4 ZXDB TXNRD1 MAP1B MAPRE2 STC1 SLC18B1 TRIB3 TGFBR2 WNT2B IGFBP5 GATA6 FNIP2 ADH1B COLGALT2 COL1A2 PTPRQ ARID5B RAB8B MEOX2 AMPD3 BDNF ARHGAP10 HMCN1 PALLD CALR KLF6 RARRES1 IDH1 KCTD20 MED13 PPL NAA16 PLA2G4A CD200 GCNT4 FIG4 ZNRF1 CRYAB NGF ABCA6 AADACL4 PLAAT3 TNFAIP6 DIO2 KCND3 MYC RASL11A TM4SF20 CKB ERP27 FUT8 RARB ADGRB3 ATP13A3 BTBD3 DHX32 PLXDC1 ART4 RGMB RESF1 DOCK10 MMP19 CACNA2D1 PRSS23 GNAI2 DEPP1 COPZ2 DOK5 SEMA3F FGFRL1 P4HA2 CCL2 LRRTM2 MYBL1 RASL11B NOB1 MYOC CD14 ABITRAM CX3CL1 AK3 NFE2L1 PLAT FAT1 TENT5A COL21A1 COL8A1 INHBA HSDL2 PLK2 SYNJ2 BCL3 TNS3 NMT2 CEP70 APCDD1L TFPI ARHGAP18 IGFBP6 FZD6 STARD5 SULF1 TPM1 SLC29A1 SEMA6D PDE3A ANKRD33B DHRS3 DHRS9 APBB3 GCNT1 SLC6A4 MT2A MFAP5 CSF1 SHOC1 CD248 GLIPR2 LOXL1 FRS2 FBLN1 TLR3 MGARP CKS2 AMIGO2 PDE10A TMT1A RGS4 KRT18 STEAP1 HEG1 ANO6 ACKR4 CYP26B1 BLMH ARHGAP6 RPP38 OGN THBD THBS1 PTPRJ ALDH1A3 SLC4A4 HIC1 COLEC12 MSN SCUBE3 BPGM INPP5A ICAM1 IRAK3 LRRC32 ARHGAP29 COBLL1 RTKN2 SLC8A1 CCN3 ADAMTS1 GARRE1 WEE1 DPP4 CAP2 LYPD1 IGSF10 EHD2 ST3GAL1 GPRC5A ADAMTS3 EGFR MEGF9 DUSP14 SLC30A3 ESM1 CCL20 OMD NIBAN1 FGL2 LIMS2 PLSCR1 HHEX MAPK10 PAPSS2 SORBS2 ERCC6 ARHGDIB TRAK2 CREB3L1 EPAS1 DOCK11 SMG6 MFSD1 ITGAV ADGRG1 IL1R1 FILIP1 DNMBP MGAT4C RAPH1 PDE1C LASP1 CFH FAM171A1 INMT P2RY6 TNC SLC14A1 PHEX GPC6 IFIT3 SLC16A2 TENT5C
